Source: Rummagene, which extracts columns of genes from supplementary tables. Genes are given as human symbols even where the study used another organism, and not in the table's order.

Genes (11): CCND1, CCND2, FRAT2, FZD4, FZD5, PLCB3, PRICKLE2, SFRP1, VANGL1, WNT5A, WNT7B
Column: ijo-52-06-1801.nxml--Gene
Caption: of samples, those genes were removed from the expression analysis (37). As shown in **Table IV**  Expression levels of the 11 target genes of miR-671-3p based on data obtained from TCGATumorWNT5AWNT7BPLCB3CCND1VANGL1FRAT2CCND2SFRP1PRICKLE2FZD5FZD4

Paper: PMC5919715
